Gene lists read by software from the paper's tables and supplementary files (Rummagene). Names were converted to human gene symbols, whatever the organism studied; row order is not kept.

Genes (64): GDF15, DBI, SLC6A9, SPX, HEY1, SLC7A11, INHBE, PDE4B, GINS1, TSC22D3, ERN1, TUBE1, SH3KBP1, PCK2, SARS1, LAMB3, TXNRD1, MTHFD2, IFRD1, SLC39A10, UPP1, CHIC2, WARS1, HOXB9, SLC7A5, ASNS, TRIB3, GADD45A, NRP1, MCM10, PTPDC1, OSGIN1, CHAC1, INSIG1, GTPBP2, HMOX1, SUN3, PCLAF, DDIT4, ACAT2, RHOB, HSPA13, NUPR1, VEGFA, KLF4, TAGLN2, NES, LURAP1L, SLC3A2, ARRDC4, SERPINE1, GOT1, PPP1R15A, ERRFI1, SLC1A4, CARS1, PSAT1, SESN2, CEBPG, PAPPA2, ARHGEF2, ZNF618, PCSK9, CEBPB
Column: 41392_2021_581_MOESM4_ESM.xlsx-Heatmap_genes_Figure_4A-Unnamed_1
Caption: checked the genes that were significantly regulated by cystine (Fig. 4a and Supplementary Table **5**)  Dataset 2 for Supplementary Table 5

Genes (63): VEGFA, PTPDC1, SLC6A9, PAPPA2, LURAP1L, IFRD1, KLF4, ERN1, HEY1, DBI, GADD45A, ZNF618, LAMB3, CEBPB, ACAT2, GINS1, RHOB, INHBE, CARS1, ASNS, TSC22D3, PCSK9, SUN3, SERPINE1, CHAC1, TXNRD1, ERRFI1, TAGLN2, WARS1, GOT1, TRIB3, HMOX1, OSGIN1, SLC7A11, PCK2, ARRDC4, SLC1A4, SLC7A5, SPX, GTPBP2, HSPA13, SLC39A10, DDIT4, HOXB9, NES, GDF15, PCLAF, NUPR1, SESN2, INSIG1, SH3KBP1, SLC3A2, MCM10, PSAT1, NRP1, CHIC2, MTHFD2, PDE4B, UPP1, TUBE1, ARHGEF2, CEBPG, PPP1R15A
Column: 41392_2021_581_MOESM4_ESM.xlsx-Heatmap_genes_Figure_4A-Unnamed_2
Caption: checked the genes that were significantly regulated by cystine (Fig. 4a and Supplementary Table **5**)  Dataset 2 for Supplementary Table 5

Genes (253): MCM10, PSPH, CEBPG, ACP7, GLIS3, WARS1, MRAS, DSCC1, PTPDC1, HEY1, CPT1C, FAM111B, TERT, FICD, KRCC1, DHFR, LGR4, METRN, SH3KBP1, DHCR7, SARS1, ERN1, PGAM1, PRH1, CSRP2, NPIPB2, DBI, BTG1, TSC22D3, PASK, MYB, ALDOC, TK1, PBK, BCAR3, MRAP2, U2AF1L4, GINS1, PAPPA2, KIF20A, PPP1R15A, ANK2, BCL2L2, SHANK1, ZCWPW1, MKI67, FAM228B, B4GAT1, CCPG1, FBLN5, SLC39A10, CCDC74B, KLF2, SPX, ATF3, TSSK6, SUN3, LRATD2, RHOV, CORO1A, FER, SNRNP25, CA3, NUDT8, PMF1-BGLAP, SLFN5, NRM, SLC7A11, ASNS, F2R, CHAC1, SMOX, MAML2, DIXDC1, IFRD1, GINS2, EID3, SIPA1L2, OAS3, GTPBP2, TRERF1, CREB5, CD55, RND2, ARRDC4, SPACA6, KLF4, LRRC8D, CITED1, HSPE1, INSIG1, TRIB3, SDSL, PALM3, MYC, CRIP2, KYAT1, HOXB9, SLC7A5, EMP2, HFE, HMSD, TUBE1, ERRFI1, LAMB3, TXNRD1, NCAPG, DDIT4, CFAP53, ENPP1, ID3, SCN1B, AARS1, GMNN, TSEN15, TYMS, HSPA13, IER3, CA12, LDAH, GADD45A, CTSV, RHOB, STARD4, MXD1, NEURL1B, MORN4, AMOT, CYB5B, GINS4, MTHFD2, LYPD6, HMOX1, ANKRD31, C21orf58, ORC1, SKP2, RAB26, LIG1, NES, SPC25, LRRC3, ERCC6L, TCAF2, LAMC2, CDHR3, NUPR1, INHBE, CHRNA5, CHIC2, TCTN2, NCAPG2, TGFBR3, COLGALT2, RAD54L, CEBPB, ALDH7A1, KHK, PCK2, MCM4, CSGALNACT2, KIAA0319, KLF9, ADPRH, DMBX1, CLIC4, DUSP5, RNF146, SMIM14, CCNF, MOCOS, ARHGEF2, E2F2, RASSF5, MYORG, MAP1LC3B2, ZNF674, IFITM3, SLC6A9, BTN3A3, OSGIN1, TXNIP, SLC7A1, TONSL, P2RY2, PEBP1, SLC22A15, SLC3A2, SHPK, ZNF618, FAM81A, ACAT2, VEGFA, TMEM14A, TSLP, ALDH5A1, BIRC5, JDP2, PCSK9, NMU, GALK1, C1R, TAGLN2, HELLS, GOT1, ZFAND1, TMEM97, SCARA3, GNB3, LFNG, CDC25A, OR2A7, ULBP1, XBP1, PCNA, LURAP1L, POLQ, LIF, ZNF704, KDM6B, PSAT1, PTGS2, NRP1, GDF15, PDE4B, LRRC45, CDH24, NRGN, PDE4D, CCDC134, APOL6, NFIL3, HERPUD1, SDCBP2, ACOX2, SERPINE1, PIDD1, UPP1, SESN2, EIF4EBP1, FEN1, CBX2, CARS1, FYN, MGAT5, TUBB, KIF21B, SLC1A4, ZCCHC8, MIA2, SYNE2, PCLAF, IFIT1
Column: 41392_2021_581_MOESM3_ESM.xlsx-Genes_for_Veen_Go_KEGG_analysis-Supplementary_Table_4_Genes_for_Veen_GO_and_KEGG_analysis
Caption: In addition, cystine also increased the protein levels of cyclin B1/D1/D2 and cyclin-dependent kinase CDK**4**  Dataset 1 for Supplementary Table 4

Genes (253): IFIT1, GINS1, ZNF704, NEURL1B, FAM111B, LIF, PMF1-BGLAP, CEBPB, PCSK9, ALDH7A1, CHAC1, NMU, RND2, TMEM97, MYORG, SYNE2, TRERF1, LYPD6, ACOX2, CPT1C, TUBB, LFNG, KLF2, NCAPG2, TSLP, SCN1B, SLC39A10, HOXB9, ERRFI1, SMOX, SLC7A1, MXD1, APOL6, ATF3, DHCR7, OR2A7, CDC25A, NES, SDSL, AMOT, DIXDC1, MKI67, OAS3, CSGALNACT2, POLQ, NUDT8, CD55, HFE, TUBE1, CRIP2, CYB5B, SHPK, SERPINE1, LRRC3, SH3KBP1, SKP2, LDAH, TMEM14A, CHRNA5, GINS2, E2F2, MOCOS, CHIC2, NPIPB2, NRP1, SPC25, SCARA3, PBK, U2AF1L4, TONSL, LIG1, TSSK6, DUSP5, MAP1LC3B2, EID3, ULBP1, PSPH, ADPRH, TAGLN2, DSCC1, RNF146, MORN4, CDHR3, AARS1, MRAP2, NRM, KHK, BTG1, PGAM1, GMNN, CORO1A, IFRD1, LRRC8D, CLIC4, GOT1, HEY1, INSIG1, MAML2, KDM6B, GDF15, ALDH5A1, TXNIP, PDE4B, LRRC45, LAMB3, CCPG1, SESN2, ID3, PDE4D, VEGFA, STARD4, SHANK1, SMIM14, ENPP1, EMP2, ERCC6L, GTPBP2, GINS4, SLC1A4, PTPDC1, ARHGEF2, MIA2, SPX, HSPE1, KLF9, HMSD, FYN, CCNF, LURAP1L, TCAF2, DHFR, PALM3, CCDC74B, CDH24, CTSV, CCDC134, FEN1, CSRP2, KIF21B, TGFBR3, BTN3A3, MGAT5, CARS1, RHOB, PCK2, ATXN7, MCM4, EIF4EBP1, PASK, BCL2L2, TK1, PTGS2, GADD45A, RHOV, HSPA13, ZFAND1, SUN3, UPP1, ASNS, SLC7A11, TCTN2, TSEN15, NRGN, ZNF618, IER3, HELLS, PPP1R15A, SLC6A9, JDP2, PRH1, CBX2, CA3, LRATD2, CA12, DDIT4, PSAT1, ERN1, FER, GLIS3, ZCCHC8, GALK1, C1R, TERT, LAMC2, TXNRD1, NFIL3, METRN, LGR4, HMOX1, CEBPG, RAD54L, KIF20A, CFAP53, KLF4, ALDOC, XBP1, SLC7A5, RASSF5, BCAR3, C21orf58, RAB26, COLGALT2, NCAPG, ORC1, NUPR1, DBI, P2RY2, PCNA, MRAS, ACAT2, OSGIN1, SDCBP2, FAM81A, B4GAT1, PAPPA2, F2R, KYAT1, ANKRD31, TSC22D3, ARRDC4, ACP7, PIDD1, MTHFD2, KIAA0319, IFITM3, WARS1, MYB, SLC22A15, SLC3A2, MYC, MCM10, INHBE, CITED1, HERPUD1, SNRNP25, CREB5, PEBP1, SIPA1L2, FBLN5, FICD, TYMS, KRCC1, SPACA6, FAM228B, SLFN5, BIRC5, GNB3, DMBX1, ANK2, ZNF674, ZCWPW1, PCLAF, TRIB3
Column: 41392_2021_581_MOESM3_ESM.xlsx-Genes_for_Veen_Go_KEGG_analysis-Unnamed_1
Caption: In addition, cystine also increased the protein levels of cyclin B1/D1/D2 and cyclin-dependent kinase CDK**4**  Dataset 1 for Supplementary Table 4

Paper: PMC8160199
